Gene lists read by software from the paper's tables and supplementary files (Rummagene). Names were converted to human gene symbols, whatever the organism studied; row order is not kept.

Genes (22): STAT5B, IKZF1, ID2, GATA3, E2F4, IL2RB, E2F1, EOMES, KLRK1, IRF7, RUNX3, HPRT1, PRF1, JAK3, IFNB1, E2F2, MITF, CEBPA, IFNG, TBX21, E2F6, IRF3
Column: EMMM-15-e17694-s009.docx-2-Gene
Caption: μMACS one step T7 template kit (Miltenyi) and specific gene expression (primers in Table **EV3**)  Table EV3  Click here for additional data file

Paper: PMC10630876
